Source: Rummagene, which extracts columns of genes from supplementary tables. Genes are given as human symbols even where the study used another organism, and not in the table's order.

Genes (11): IGFALS, APOC2, PSMB2, IGFBP3, VWF, MMP9, SHBG, IGLL5, LTF, CAMP, H4C1
Column: ijms-24-15652.nxml--Protein_ID
Caption: exosomal proteins were different in the patients with HCC compared to the healthy controls (**Table 1**)  Differential expression of exosome serum proteins in patients with hepatocellular carcinoma (HCC) compared to healthy controlsHIST1H4AAPOC2MMP9IGFALSIGLL5SHBGIGFBP3CAMPPSMB2VWFLTF

Paper: PMC10647698
